Paper: PMC11327104
Gene lists read by software from the paper's tables and supplementary files (Rummagene). Names were converted to human gene symbols, whatever the organism studied; row order is not kept.

Column: 41417_2024_781_MOESM5_ESM.xlsx-Sheet1-Unnamed_1
Genes (65): SNRNP70, FUBP3, DBN1, BOP1, OXSR1, SF3A1, TRIM28, HNRNPH1, CCDC8, ARVCF, CTNND1, IGF2BP1, ACO2, DLG5, UBP1, IGF2BP2, TBL1XR1, AFAP1L2, MYEF2, IK, SLC39A7, SP1, PACSIN2, PDIA3, RAD21, PPP1R10, NUCB1, OPA1, GLS, IMPDH2, SLC39A10, PDIA4, EPS8L2, PAF1, MCM4, EHD4, RTCB, CERT1, CTTN, CFAP157, MCM6, TOX4, ILK, DNTTIP2, MISP, SNW1, SH3RF2, CLINT1, ZNF326, DDX5, RBM14, ZC3H4, P4HB, PKP3, IDH2, PNN, HNRNPM, PBXIP1, CDSN, HNRNPUL2, EZR, NAF1, HSPA6, TCP1, TUBA1A
